Paper: PMC7667366
Source: Rummagene, which extracts columns of genes from supplementary tables. Genes are given as human symbols even where the study used another organism, and not in the table's order.

Column: MGG3-8-e1512-s002.xlsx-All_of_DEmRNA-Symbol
Caption: |Log2fold change|>2. All DEmRNAs and DElncRNAs between STAD and normal are displayed in Tables **S2**  Click here for additional data file
Genes (812): F2, SDS, HMGCLL1, SFRP4, ARMC3, PAX9, RSPO4, GBP6, SPAG17, FAT2, AMH, BMPER, BAMBI, CBR1, CTHRC1, ACY3, PRKCG, MAB21L4, HPCAL4, XRCC2, EMP1, IGLL5, OTX1, NEB, SV2C, FXYD1, LTF, KRT2, ADGRB3, PTN, KCNJ16, DHRS11, MTUS2, LRFN4, ANGPTL1, IGFN1, SORCS1, CHRM2, PIRT, ALDOB, ASPG, GSTA1, LAMC2, CRYAB, SLC6A4, NTN1, APOBEC1, CNKSR2, CFD, PPP1R14A, CCDC198, COL21A1, LRRC3B, JCHAIN, NNAT, CYP27B1, ARHGEF26, AQP11, KCNG3, DAB1, ATP4A, PRSS33, VIT, PSAPL1, GPR78, SH3GL2, TBX10, PCK2, CYP19A1, SOX15, BARX1, PDK4, SLC52A1, FABP2, FAP, HOXC11, NIBAN1, DCLK3, DSG3, FNDC1, KCNE2, LRRTM1, SLC13A2, RECQL4, ULBP1, ACBD7, SMKR1, DENND2C, VGLL1, LRRN4, CCNP, SST, TM6SF2, MAPK4, ZIC2, ASB11, MEST, CCDC150, DPP6, MYADML2, LGALS9C, SOX21, HAND2, LGALS9B, TFF2, GPR158, DNMT3B, C8orf88, PTGDR2, RUMY3, CLCA4, FXYD6, CYP4F22, PNOC, FBP2, RXRG, GSTM5, ABCG2, LMX1B, MUC5B, MYBL2, SHBG, HSPB6, TTC36, WNT11, NPAS4, SH3BGR, XDH, DUOX1, COL10A1, ASAH2, CHP2, GNAO1, MYOC, CHAD, PLIN4, MAPK15, S100A9, UGT1A7, GCNT4, CNN1, SLC7A9, CXCL1, LGR5, ALPI, SAA2, THBS2, CXCL5, MAL, MCM10, GDF15, BCHE, GKN2, CKM, JPH2, LIMS2, CHRNA1, CLCA1, SERPINA6, SLC46A1, IGLL1, MYH11, CACNG8, TACR2, BHMT2, ZNF695, CTNNA3, SLC2A4, NAT8, SULT1A1, ADCY5, SYNM, RAET1G, MMP10, IGFL2, RNF222, RNF150, KIF18B, RBM20, TNFRSF11B, COL4A5, PSCA, BCO1, RDH12, SLC35D3, VSIG2, GABRD, SCARA5, C1QL1, RPRM, SLC9A4, KHK, CSTA, ZNF469, NCCRP1, STON1, GADD45B, LYPD3, ADRB2, GRM8, ZNF365, C14orf39, NKD2, LMO3, EXO1, KIF18A, STIL, CPA2, PCSK9, SCGB2A1, GRPR, LRAT, CLDN2, PRRT4, IGFBP6, MMP3, KLF15, EDN3, EPHA7, FAM180B, NEFM, SLC51B, TCEAL2, SLC28A1, CHIT1, NRXN1, ACAN, OLR1, C4BPA, CCN5, SMIM24, ADRB3, TREH, TAGLN3, ECT2, NXPH4, TRIP13, APLN, CIDEC, EDN2, A2ML1, METTL24, FABP1, FOXH1, CAPN14, MEX3A, CPB1, SIX1, HS3ST6, MMP12, TRIM40, ARL4D, SLC26A3, ART3, TERT, ARC, CSTB, ELOVL4, KRT13, KRT17, PGM5, USP2, SLC27A6, DOC2A, ADHFE1, SHOX2, XPNPEP2, MESP2, CHI3L1, DHRS2, LIX1, NEK2, ITLN2, HAVCR1, CORIN, C1QTNF7, PRAME, CATSPERB, SPX, DNAJB5, DGKB, KCNS1, SPP1, CAB39L, KY, CXCL6, APOC1, UNC5D, CREG2, DGKG, GAD1, CILP2, CIMAP2, ACTG2, ABCG8, SLC5A4, GYS2, ITIH2, C17orf78, NXF3, FOXN1, PRSS51, SERPINB2, LCN6, EFS, COL4A6, POU6F2, PEBP4, SIX3, ABI3BP, SORBS1, NLRP6, CST2, CMTM5, AQP3, HOPX, KLHL41, UPK3A, PAH, LGI4, ANXA1, TTC9, STPG4, CXCR2, SPEG, ATP1B2, GFRA2, PI16, PLEKHG4, MS4A8, KCNB1, NUF2, SLC51A, HLF, BTNL3, PRSS21, SORCS3, ASCL2, KIF23, LRP8, FGL2, GSTA2, TNFRSF17, ADAMTS18, IL1RN, LEFTY1, LYVE1, FCGR3A, SULF1, ZNF750, MYO1A, CAP2, CADM2, GPT, TRIM50, COL22A1, SMTN, KCNA5, LGI1, CENPF, KRT7, DNASE1L3, COL3A1, CYP2C18, KCNMB1, VWA5B1, CXCL9, MAMDC2, PGC, GPAT3, DNAH2, PPP1R1A, DLL3, RNASE1, SMOC2, CACNA1E, UGT2B7, SULT2A1, VWC2, ASB4, KLK6, CA7, COL1A1, FOXD3, PPP1R3C, CDHR2, PRSS27, SYNPO2L, PNCK, CDHR5, CLEC5A, GHRL, GJB7, CEMIP, C11orf86, UBD, CNFN, GRIA2, SERPINA10, TMEM35A, KRT15, TPX2, HBA1, IDO1, ADH1B, ALOX15B, ALB, ADH4, FAM107A, SOSTDC1, SCN7A, PPL, VSIG10L, FOXI2, PRR5-ARHGAP8, BTG2, MFAP2, BEST4, CKB, TMEM100, PRPH, MAT1A, CREB3L3, MIOX, MS4A10, PLEKHD1, TDRD5, IL17C, MEP1A, S100G, FOSB, INA, AADAC, KLK12, ERFE, CYP3A4, CXCL8, CLDN9, MALL, CELSR3, MYOZ2, CAPN9, WNT2, NPTX1, MMP7, CPA4, LRRC10B, CALB1, PYGM, BNC1, TNFSF11, NPPC, CDC6, GPM6B, FNDC5, AARD, ANKRD35, HPGD, CLCNKA, ECRG4, TRIM72, CD36, C2CD4A, MYBPHL, SMC1B, SLC5A5, DSC3, ANLN, SNX31, SIGLEC11, MORN5, NKX6-2, SLC25A34, NIPAL4, AKR1C2, ANPEP, DLX4, FAT3, SLC60A1, GFRA1, NKAPL, PCP4L1, FOXJ1, ACTN2, SLC2A5, PKP1, REP15, BAAT, HPSE2, WDR72, SGCG, ACE, EPHA6, TKTL1, TNNI3, CBX2, TREM2, PDZRN4, DCDC2, SCNN1G, MYOM1, MUC16, ESRRG, STRIP2, TMEM40, VSTM2A, ESM1, ZG16, SLC5A7, SCUBE1, PCK1, GRHL3, CXCL11, SLC5A9, HBB, SPINK5, S100B, CA1, C16orf89, KLF8, SAPCD1, RYR3, LIF, PSD, RUMY1, HSPB8, MMP11, GNG7, IL11, CAMK2A, MZB1, GDPD2, TMOD1, ADAMTS12, MYZAP, KRT5, CKMT2, PLAC9, INHBA, IL20RB, PLN, DERL3, TSPEAR, CRABP2, ENDOU, HOXA10, CMA1, C8G, RCAN2, PCSK2, TPM2, TUBAL3, MYL9, HOXA9, TMEM252, TOP2A, KCNJ15, ALOX12, IL13RA2, STMN2, TAGLN, AIF1L, PENK, HOXB9, MPZ, ATP2B2, UNC45B, GRIK3, LIPF, ADCYAP1R1, TENT5B, ELF5, CHRDL1, ABCG5, VEGFD, TNXB, ANGPTL7, ECEL1, P2RY14, AKR1B15, SLC5A1, RSPO2, MLNR, ADAMTS2, RAET1E, CLEC2L, TSLP, BNIPL, GHR, KLK13, SCNN1B, MYOM3, BTBD16, PTH2R, DAPL1, ACE2, SLC23A1, AMPD1, KRT23, ASPA, TINCR, MMP1, STK31, LEAP2, NPFFR1, TRIB3, CHODL, CHST4, SALL4, CADM3, MYOT, GKN1, CPNE7, NR4A3, TFF1, ELFN2, LY6G6C, SLC7A3, OTC, M1AP, TAC3, PLA2G2C, ASPDH, SCEL, ETV4, TGM1, RBPMS2, TBX4, NCAM1, FCGR1A, RUMY4, SLC15A1, GPX3, SLC6A14, HORMAD1, SERTM2, TMEM154, MGAM, PITX1, TMEM79, MME, TMPRSS15, EMILIN3, ALDH3A1, LYNX1, PABPC1L, MSLN, CCNE1, NEGR1, CYP4F2, FLG, ADAM12, PLAAT2, SGCA, ATP1A2, COMP, HSPA2, ZNF185, TMEM236, BGN, SEMG1, ANXA8L1, MELTF, CPXM1, CYP2W1, INAFM2, CYP2D6, INSYN1, SLC5A11, TMEM82, KIF14, AKR1B10, APOA1, LY6H, SULT1A2, LEMD1, ENHO, CASQ2, ASB5, MTTP, KRT6B, ERICH4, PTCHD1, RBP2, TMEM253, CLSPN, VIP, SFRP1, NOS1, RERG, FHL1, CST1, ATP6V1B1, SMYD1, NOTUM, REEP2, FIBCD1, EME1, TGM3, PLA2G12B, KCNA1, APOB, PMP2, MEP1B, ZIC5, STRA6, CYSRT1, CPO, SLC10A6, PRIMA1, OTOP3, C19orf84, NAP1L2, IGF2BP1, SI, NECAB1, CCDC69, MT1M, CHST13, KRT20, FADS6, DPT, GRIN2D, GAL3ST2, AKR1C1, KCNJ13, NOX1, FLRT1, TPM1, SLC6A19, GRID2, COX6B2, CLIC3, UGT1A1, PMEPA1, GPM6A, SPINK2, NFE2L3, NRCAM, PRAP1, FRMD1, PLP1, LMOD1, MOGAT2, LGI3, RNFT2, ADAMTS14, LDB3, FOXS1, HOXC8, IGF2BP3, SLITRK3, TP63, IQGAP3, SLC30A10, XKR4, DUOXA1, NEFL, HMGA2, COL11A1, EVA1A, ENPP3, MATN3, PHGR1, IGSF11, ATP4B, ELOVL3, CALY, GJB2, GRIA4, CYP4B1, DLX6, PCOLCE2, P2RX2, E2F7, FRRS1L, PITPNM3, AKAP6, BBOX1, CD79A, LCT, PDZD4, ZBTB16, CDH19, TPRG1, GPER1, KRT1, PLA2G4D, ANKRD31, KIF26B, CDKN2A, KRT6A, NAALADL1, P4HA3, TMEM238L, S100A8, DKK1, AQP10, TP53AIP1, LBP, CD177, TNNC1, CCKBR, DHDH, CXCL10, ENAM, MUC12, PLA2G7, ECM1, WSCD2, KRT16, CLEC3B

Column: MGG3-8-e1512-s002.xlsx-UP-Symbol
Caption: |Log2fold change|>2. All DEmRNAs and DElncRNAs between STAD and normal are displayed in Tables **S2**  Click here for additional data file
Genes (263): RUMY3, COL22A1, ZIC2, DHRS2, RNFT2, COX6B2, CHST13, KRT17, ATP6V1B1, CACNA1E, MEST, PRR5-ARHGAP8, NOTUM, CXCL8, MMP11, SALL4, APOC1, ULBP1, STIL, SIX3, IDO1, CCNE1, GDF15, ALB, FCGR1A, PRKCG, ARMC3, SMC1B, IL17C, ADAMTS2, CACNG8, GAL3ST2, NOX1, ELF5, UBD, PLEKHG4, ADAMTS12, PRSS33, MCM10, ETV4, IGFN1, MAT1A, TNNC1, CILP2, INHBA, BAAT, TOP2A, ASB4, E2F7, TDRD5, PTH2R, APLN, CYP19A1, TRIM72, NPFFR1, KCNG3, NEB, FOXS1, DCDC2, ASCL2, CHRNA1, ZIC5, FNDC1, CEMIP, HMGA2, MATN3, PLA2G7, UPK3A, RECQL4, TNFRSF11B, KRT7, CXCL1, MYBPHL, ZNF695, MMP3, COL10A1, MESP2, TPX2, IGF2BP3, M1AP, MYOM3, PRAME, CENPF, TRIB3, XRCC2, CHI3L1, MIOX, PLEKHD1, SULF1, GAD1, DLL3, MUC12, C4BPA, FOXJ1, HOXA10, CLEC2L, RSPO4, WNT2, LRRN4, P4HA3, LRFN4, CPXM1, TSPEAR, DKK1, PABPC1L, MFAP2, CDC6, BAMBI, NXPH4, GJB7, VWA5B1, MMP1, CYP2W1, WDR72, GRIN2D, EVA1A, HOXC8, SFRP4, CREG2, CYP27B1, CST1, WNT11, HOXC11, FOXH1, IL11, DLX4, CDKN2A, TKTL1, CXCL9, MEX3A, CORIN, LBP, HOXB9, COL1A1, PRSS21, ADAMTS14, ITIH2, ESM1, ELOVL3, TERT, NUF2, TREM2, MYBL2, MMP10, COMP, CCDC150, GPR158, NEK2, TBX4, GRM8, PMEPA1, CXCL6, F2, NXF3, C2CD4A, CALB1, MUC16, CCNP, CST2, KIF26B, CLSPN, LIF, CELSR3, CATSPERB, IGF2BP1, ADAMTS18, ECEL1, IGFL2, OLR1, COL11A1, POU6F2, CXCL10, DNAH2, VGLL1, TRIP13, LEFTY1, MUC5B, ELFN2, ACBD7, RUMY4, SLC6A14, RUMY1, EXO1, ADAM12, SMKR1, TNFSF11, KRT23, DNMT3B, KIF14, ACAN, IL13RA2, MAPK15, MELTF, FAP, ZNF469, STRA6, DLX6, KIF23, HAVCR1, HORMAD1, HOXA9, MMP7, CPNE7, SHOX2, DCLK3, MMP12, LAMC2, COL3A1, C19orf84, KIF18B, LEMD1, PCSK9, NFE2L3, BTBD16, CD177, SERPINA10, PAH, KCNS1, CCDC198, TNNI3, EME1, ECT2, MSLN, MYADML2, CLDN9, CHST4, IQGAP3, CLDN2, CHIT1, DOC2A, LRP8, NRCAM, AMH, STK31, LGR5, PRSS51, CXCL11, FIBCD1, ERFE, CXCL5, KLK6, CBX2, NKD2, OTX1, KIF18A, THBS2, STRIP2, ANLN, BGN, CTHRC1, FCGR3A, LMX1B, SEMG1, SIX1, CLEC5A, SDS, SAPCD1, GABRD, SPP1, SLC35D3, SERPINA6, STPG4, SAA2

Column: MGG3-8-e1512-s002.xlsx-down-Symbol
Caption: |Log2fold change|>2. All DEmRNAs and DElncRNAs between STAD and normal are displayed in Tables **S2**  Click here for additional data file
Genes (549): SLC5A9, TGM3, TRIM40, GFRA2, MYL9, NR4A3, HPSE2, PYGM, SLC2A4, SOX15, CIMAP2, NTN1, CSTA, TBX10, SCEL, CYP2C18, HPGD, MEP1B, BHMT2, TPM2, RBP2, CLCNKA, FABP1, BTG2, CHODL, KLK13, EMILIN3, VWC2, NIPAL4, PMP2, FNDC5, ASPG, GPT, ACE, METTL24, FAM180B, UNC5D, NIBAN1, HS3ST6, RNF150, VSTM2A, SPINK5, LYVE1, GJB2, PRRT4, GFRA1, SLITRK3, GRIA2, RYR3, ATP4B, PDK4, KCNMB1, FADS6, GPX3, GCNT4, SLC9A4, ART3, ARHGEF26, CLEC3B, PRAP1, NAT8, NCCRP1, RXRG, DNAJB5, GSTA1, LTF, AARD, MS4A10, IGLL1, HLF, CNKSR2, VEGFD, FGL2, CADM3, AQP11, VIP, SLC6A4, SIGLEC11, SLC28A1, PPP1R3C, NKX6-2, CPB1, CYP4B1, KCNJ13, A2ML1, CCDC69, IL20RB, PRIMA1, CYP2D6, TFF2, KCNA1, TPRG1, AQP3, LYPD3, SORCS1, SORCS3, CALY, ENHO, SV2C, ATP1B2, TM6SF2, CMTM5, ADCYAP1R1, TMEM40, ALDOB, DHDH, PLA2G2C, ENPP3, EDN3, ACTG2, SCN7A, BCO1, FAM107A, LRRTM1, ECM1, ABCG8, FXYD6, LMOD1, DENND2C, FOXI2, ANKRD31, UGT2B7, PLAAT2, SLC5A1, SLC15A1, SMOC2, TACR2, ABI3BP, SLC5A4, ADCY5, CHRM2, HSPB6, DGKG, S100A9, SULT1A2, HBA1, REP15, KRT16, TMEM253, EPHA7, GBP6, ACTN2, SPAG17, VSIG2, GPM6A, BEST4, TTC36, PLAC9, BBOX1, GHR, ERICH4, SOX21, NECAB1, SGCG, KCNE2, LDB3, GPM6B, GNG7, ARL4D, LEAP2, PSD, ZNF750, DUOX1, CHAD, NEFM, LCN6, IGSF11, ADH4, ALOX12, KRT20, PCK2, CHRDL1, ARC, APOBEC1, ASB5, ADHFE1, TMEM238L, RNASE1, PSCA, CD36, SMTN, MZB1, DERL3, ASPA, BARX1, GRIK3, PSAPL1, TUBAL3, ELOVL4, PLA2G4D, GHRL, TRIM50, CAMK2A, TNFRSF17, MYO1A, ANPEP, TMEM35A, SLC30A10, KRT15, TAGLN3, VIT, CCKBR, LIMS2, INSYN1, FBP2, XPNPEP2, COL4A6, LIX1, HSPB8, ANGPTL7, PCP4L1, COL21A1, ASAH2, TMEM154, MS4A8, ASPDH, DUOXA1, NOS1, NEFL, TTC9, LRAT, KRT6A, NNAT, DNASE1L3, BCHE, CLIC3, MYOT, CLCA1, PNOC, ATP4A, IGLL5, SLC52A1, SLC26A3, HBB, ALDH3A1, PTN, P2RY14, DPP6, PI16, PDZD4, SPEG, ENAM, MAB21L4, APOB, FRMD1, LCT, LGI1, DAPL1, CAB39L, TFF1, KRT2, CREB3L3, GRID2, PHGR1, RDH12, LY6H, PAX9, NPTX1, HAND2, CA7, CCN5, PLN, TREH, SCNN1G, GKN1, UGT1A1, KLF15, CTNNA3, FXYD1, KRT1, GPER1, BMPER, SERPINB2, ANKRD35, NCAM1, XKR4, TCEAL2, OTC, SLC10A6, PLP1, SORBS1, LRRC10B, SH3BGR, PGC, SST, PTGDR2, CPA4, KCNJ16, COL4A5, RERG, CMA1, C8G, SI, SLC51B, PNCK, MYOZ2, SLC7A9, UNC45B, CLCA4, SYNM, ALPI, MAMDC2, XDH, REEP2, ITLN2, EFS, INAFM2, AMPD1, GDPD2, MYZAP, GSTA2, ZNF365, KRT6B, WSCD2, SYNPO2L, IL1RN, FABP2, STMN2, GKN2, RBM20, UGT1A7, FRRS1L, DSG3, C14orf39, CDHR5, RPRM, PLA2G12B, PKP1, SLC5A11, VSIG10L, CPA2, HMGCLL1, ADRB3, PITX1, NRXN1, PCOLCE2, MT1M, SULT1A1, FOSB, PGM5, MME, SLC2A5, RAET1E, EPHA6, MLNR, MYOM1, HSPA2, NLRP6, ESRRG, PRPH, GRIA4, RCAN2, DHRS11, LYNX1, ATP2B2, AKR1C2, PRSS27, C1QTNF7, DGKB, MEP1A, SLC23A1, MTUS2, TAGLN, SCUBE1, AKR1B10, BNC1, SPX, TMEM79, DPT, SLC60A1, AQP10, TSLP, LRRC3B, CDH19, GRHL3, SERTM2, GSTM5, KRT5, LMO3, NPAS4, MYH11, NEGR1, CYP3A4, MTTP, CNFN, SLC46A1, FAT2, TPM1, CRYAB, CIDEC, FLG, ANXA1, C17orf78, KLK12, GADD45B, ACE2, NKAPL, PCSK2, USP2, ALOX15B, TGM1, SLC25A34, TAC3, GPR78, ECRG4, FOXN1, S100B, PPP1R14A, GPAT3, STON1, PPP1R1A, CPO, CADM2, KLF8, S100A8, CYP4F2, EMP1, CFD, PIRT, PENK, CHP2, SLC7A3, ZG16, CA1, MPZ, KCNJ15, ABCG5, PCK1, PTCHD1, S100G, NPPC, RSPO2, RNF222, CASQ2, RBPMS2, HOPX, ABCG2, FAT3, TMEM82, MAPK4, NAALADL1, RAET1G, TP63, PDZRN4, LGALS9C, SPINK2, CDHR2, MOGAT2, CKB, LGALS9B, KCNB1, IGFBP6, MAL, SCGB2A1, GRPR, SMYD1, PLIN4, APOA1, CSTB, PITPNM3, SNX31, P2RX2, GNAO1, ASB11, TENT5B, GYS2, NAP1L2, LY6G6C, CAPN14, SGCA, ENDOU, FHL1, ANGPTL1, TMPRSS15, INA, ATP1A2, ZBTB16, AKR1C1, AKR1B15, CYP4F22, SOSTDC1, SCARA5, ZNF185, SULT2A1, CAPN9, JCHAIN, SLC5A5, ADRB2, JPH2, LGI3, TNXB, SLC27A6, C11orf86, SH3GL2, CAP2, KY, MORN5, CRABP2, OTOP3, ACY3, BTNL3, AKAP6, CNN1, FOXD3, ANXA8L1, EDN2, MALL, LGI4, SCNN1B, MYOC, TINCR, CKMT2, CD79A, PPL, SMIM24, KCNA5, SHBG, TP53AIP1, LIPF, AADAC, ADH1B, SLC51A, DSC3, KHK, SLC6A19, KRT13, C8orf88, PEBP4, TMEM236, HPCAL4, CKM, MGAM, TMEM252, BNIPL, CYSRT1, FLRT1, SFRP1, SLC5A7, KLHL41, C1QL1, ADGRB3, CBR1, C16orf89, DAB1, CXCR2, TMEM100, TMOD1, SLC13A2, AIF1L
